Paper: PMC11480896
Source: Rummagene, which extracts columns of genes from supplementary tables. Genes are given as human symbols even where the study used another organism, and not in the table's order.

Column: NIHMS2018724-supplement-Table_s3-s4.xlsx-GO_Cellular_Component_2021_tabl-Unnamed_7
Genes (7): F2, SFXN3, HK2, HSPA1A, DHRS7B, GABARAPL2, AJUBA
